Source: Rummagene, which extracts columns of genes from supplementary tables. Genes are given as human symbols even where the study used another organism, and not in the table's order.

Genes (7): RERE, HLA-DPB1, CYP2R1, DHCR7, GC, CYP24A1, TPO
Column: IJE2022-2260388.nxml--Gene
Caption: [29]. The characteristics of each SNP in the VD_GRS and TPOAb_GRS are summarized in **Table 1**  Information of each SNP in GRSVitamin D-related SNPsGCCYP2R1DHCR7CYP24A1TPOAb-related SNPsHLA-DPB1TPOREREHCP5

Paper: PMC8993571
